Paper: PMC11735786
Source: Rummagene, which extracts columns of genes from supplementary tables. Genes are given as human symbols even where the study used another organism, and not in the table's order.

Column: 41598_2025_85947_MOESM2_ESM.xlsx-Table_S7-Supplementary_Table_7_Gene_Nodes; 41598_2025_85947_MOESM2_ESM.xlsx-Table_S10-Supplementary_Table_10_Gene-protein_Edges; 41598_2025_85947_MOESM2_ESM.xlsx-Table_S10-Unnamed_1
Genes (307): ABCA7, ABI3, ADAM10, ADAMTS4, ADARB2, ADGRB3, ADGRL1, ADGRL2, ADGRL3, ADGRV1, ADK, AFF3, AGAP1, AGBL1, AGBL4, ALDH1A2, ALK, ALPK2, ANK2, ANK3, ANKS1B, APH1B, APOE, APP, ARHGAP15, ARHGAP24, ARHGAP6, ASIC2, ASTN2, ATP8A2, ATRNL1, AUTS2, AVL9, BANK1, BCAS3, BIN1, CA10, CACNA1C, CACNA2D3, CADM2, CADPS2, CALN1, CAMTA1, CASS4, CCSER1, CD2AP, CD33, CDH12, CDH13, CDH18, CDH4, CDK14, CDKAL1, CEP112, CFAP299, CHRM3, CLNK, CLSTN2, CLU, CNBD1, CNTN4, CNTN5, CNTNAP2, CNTNAP5, CPNE4, CR1, CREB5, CSMD1, CSMD2, CSMD3, CTNNA2, CTNNA3, CTNND2, DAB1, DACH2, DCC, DCDC1, DENND1A, DGKB, DIAPH2, DLG2, DLGAP1, DMD, DNM3, DOCK1, DOCK3, DPP10, DPP6, DPYD, DSCAM, ECHDC3, EGLN3, EIF2B5, ELMO1, ENOX1, EPHA1, EPHA6, EPHB1, ERBB4, ERC2, ESRRG, EXOC4, EXOC6B, EYS, FAT3, FGF12, FGF13, FGF14, FHIT, FIP1L1, FOXO3, FOXP1, FOXP2, FRMD4A, FRMPD4, FSTL5, GABRG3, GALNT13, GALNT17, GALNTL6, GMDS, GPC5, GPC6, GPHN, GRID1, GRID2, GRIK2, GRM5, GRM7, GRM8, HDAC9, HESX1, HIVEP3, HLA-DRB1, HPSE2, HS6ST3, IGF1, IL1RAPL1, IL1RAPL2, IMMP2L, INPP4B, INPP5D, KALRN, KAT8, KCNIP4, KCNMA1, KCNMB3, KCNQ5, KHDRBS2, KIAA1217, KIF26B, KIRREL3, LAMA2, LARGE1, LHFPL3, LINGO2, LPP, LRBA, LRMDA, LRP1B, LRRC4C, LRRC7, LRRTM4, LSAMP, LUZP2, MACROD2, MAGI1, MAGI2, MALRD1, MAPK10, MAPT, MARCHF1, MAST4, MCTP1, MDGA2, MECOM, MEIOSIN, MGAT4C, MS4A6A, MYO16, MYT1L, NAALADL2, NALF1, NAV2, NBEA, NCAM2, NCKAP5, NEGR1, NELL1, NFIA, NKAIN2, NKAIN3, NLGN1, NPAS3, NRG1, NRG3, NRXN1, NRXN3, NTM, OPCML, PACRG, PARD3, PARD3B, PAX6, PCDH11X, PCDH11Y, PCDH15, PCDH9, PDE10A, PDE1C, PDE4B, PDE4D, PHACTR1, PICALM, PLCB1, PLCL1, PRKCE, PRKD1, PRKG1, PRKN, PSD3, PSEN1, PSEN2, PTK2B, PTPRD, PTPRG, PTPRK, PTPRM, PTPRN2, PTPRT, RABGAP1L, RAD51B, RALYL, RASGEF1B, RBFOX1, RBFOX3, RBMS3, RGS6, RGS7, RIMS2, ROBO1, ROBO2, RORA, RUNX1, RYR2, RYR3, SCAPER, SCHIP1, SCIMP, SDK1, SEMA3A, SEMA6D, SGCD, SGCZ, SHANK2, SIRT1, SLC24A4, SLC4A10, SLC9A9, SLIT3, SMYD3, SNTG1, SNX29, SORCS1, SORCS2, SORCS3, SORL1, SOX6, SPAG16, SPOCK1, ST6GALNAC3, STK3, STPG2, SUGCT, SUMF1, SUPT3H, SYN3, SYT1, TAFA1, TAFA2, TBC1D5, TENM1, TENM3, TENM4, THSD4, THSD7B, TMEM117, TMEM132D, TRAF3IP2, TRAPPC9, TREM2, TRHDE, TRPM3, TSPAN7, TTC28, ULK4, UNC13C, UNC5D, USH2A, UTRN, VPS13B, WDPCP, WWOX, ZBTB20, ZCWPW1, ZNF385D, ZNF804B

Column: 41598_2025_85947_MOESM2_ESM.xlsx-Table_S11-Unnamed_1
Genes (1512): A1BG, A2M, AAK1, AANAT, ABAT, ABCA1, ABCB1, ABCB11, ABCC1, ABCC2, ABCC3, ABCC4, ABCC5, ABCC8, ABCC9, ABCG2, ABL1, ABL2, ACAD10, ACAD11, ACADSB, ACADVL, ACAT1, ACE, ACE2, ACHE, ACLY, ACOX1, ACOX3, ACP1, ACSL4, ACSL5, ACTR2, ACTR3, ACVR1, ACVR1B, ACVR2A, ACVR2B, ACVRL1, ADA, ADCK1, ADCK5, ADCY1, ADH1C, ADH5, ADHFE1, ADK, ADORA1, ADORA2A, ADORA2B, ADORA3, ADRA1A, ADRA1B, ADRA1D, ADRA2A, ADRA2B, ADRA2C, ADRB1, ADRB2, ADRB3, AGL, AGT, AGTR1, AGTR2, AHR, AHSG, AK1, AK2, AKR1A1, AKR1B1, AKR1B10, AKR1C1, AKR1C2, AKR1C3, AKR1C4, AKR1E2, AKT1, AKT2, AKT3, ALB, ALDH2, ALDH3A2, ALDH5A1, ALDOA, ALK, ALOX15, ALOX5, ALPL, AMACR, AMY1A, AMY2A, ANGPT2, ANGPTL3, ANKK1, ANPEP, ANXA1, ANXA2, ANXA3, ANXA4, ANXA5, AOC3, AOX1, AP4S1, APCS, APLNR, APLP1, APLP2, APOA1, APOA2, APOA4, APOB, APOBEC1, APOBEC3G, APOBR, APOE, APOL1, APP, APRT, AR, ARAF, ASIC1, ASIC3, ASPA, ATIC, ATM, ATP1A1, ATP1A2, ATP1A3, ATP1A4, ATP1B1, ATP1B2, ATP1B3, ATP2C1, ATP4A, ATP4B, ATP5F1D, ATR, AURKA, AURKB, AURKC, AVPR1A, AVPR1B, AVPR2, AXL, BACE1, BCAT1, BCHE, BCL2, BCL6, BCR, BDKRB1, BDNF, BECN1, BLK, BLVRB, BMP2K, BMPR1A, BMPR1B, BMPR2, BMX, BRAF, BRCC3, BRD4, BRS3, BRSK1, BRSK2, BTK, BUB1, BUB1B-PAK6, C1QB, C1QC, C1R, C1S, C3, C4A, C4B, C4BPA, C4BPB, C5, C5AR1, C8A, C8B, C8G, CA1, CA12, CA13, CA14, CA2, CA3, CA4, CA5A, CA5B, CA6, CA7, CA9, CACNA1B, CACNA1C, CACNA1D, CACNA1E, CACNA1F, CACNA1G, CACNA1H, CACNA1I, CACNA1S, CACNA2D1, CACNA2D2, CACNA2D3, CACNB1, CACNG1, CADPS, CADPS2, CALB2, CALCR, CALCRL, CALM1, CALM2, CALM3, CALR, CALR3, CAMK1, CAMK1D, CAMK1G, CAMK2A, CAMK2B, CAMK2D, CAMK2G, CAMK4, CAMKK1, CAMKK2, CAMLG, CANX, CAPS, CARS1, CASK, CASP1, CASP3, CASP4, CASP5, CASP7, CASP9, CASQ1, CASQ2, CASR, CAT, CATSPER1, CATSPER2, CATSPER3, CATSPER4, CBR1, CBR3, CCDC51, CCKAR, CCKBR, CCL2, CCNA1, CCNA2, CCNB1, CCND1, CCND2, CCND3, CCNE1, CCNH, CCNK, CCNT1, CCS, CD19, CD274, CD38, CD3E, CD80, CD86, CDC25A, CDC42, CDC42BPA, CDC42BPB, CDC42BPG, CDC7, CDH11, CDH5, CDK1, CDK11A, CDK11B, CDK12, CDK13, CDK14, CDK15, CDK16, CDK17, CDK18, CDK19, CDK2, CDK3, CDK4, CDK5, CDK5R1, CDK6, CDK7, CDK8, CDK9, CDKL1, CDKL2, CDKL3, CDKL5, CDKN1A, CES1, CES2, CFB, CFH, CFI, CFTR, CHD4, CHEK1, CHEK2, CHIT1, CHP1, CHRM1, CHRM2, CHRM3, CHRM4, CHRM5, CHRNA1, CHRNA2, CHRNA3, CHRNA4, CHRNA7, CHRNB1, CHRNB2, CHRNB4, CHRND, CHRNE, CHRNG, CHUK, CIB1, CIB2, CILK1, CISD1, CISD2, CIT, CKB, CKS1B, CLCN2, CLK1, CLK2, CLK3, CLK4, CLU, CMPK1, CNR1, CNR2, COMT, COQ8A, COQ8B, CP, CPE, CPN1, CPN2, CPT1A, CPT1B, CPT2, CRBN, CREB1, CRH, CRYZ, CSF1R, CSF2RA, CSK, CSNK1A1, CSNK1A1L, CSNK1D, CSNK1E, CSNK1G1, CSNK1G2, CSNK1G3, CSNK2A1, CSNK2A2, CTH, CTLA4, CXCL8, CXCR4, CYB5A, CYB5R3, CYC1, CYP11A1, CYP11B1, CYP11B2, CYP17A1, CYP19A1, CYP1A1, CYP1A2, CYP1B1, CYP21A2, CYP24A1, CYP26A1, CYP26B1, CYP27A1, CYP27B1, CYP2A13, CYP2A6, CYP2B6, CYP2C18, CYP2C19, CYP2C8, CYP2C9, CYP2D6, CYP2E1, CYP2J2, CYP3A4, CYP3A43, CYP3A5, CYP3A7, CYP4A11, CYP4F2, CYP51A1, CYP7A1, CYP8B1, DAGLA, DAND5, DAPK1, DAPK2, DAPK3, DBH, DCD, DCK, DCLK1, DCLK2, DCLK3, DCTPP1, DDAH1, DDR1, DDR2, DDX1, DDX3X, DDX42, DDX6, DGAT2, DHCR24, DHFR, DHODH, DHRS9, DHX30, DMPK, DNAJA1, DOT1L, DPP4, DPP7, DPP8, DPP9, DRD1, DRD2, DRD3, DRD4, DRD5, DSP, DSTYK, DYRK1A, DYRK1B, DYRK2, EBP, ECE1, ECHS1, EDNRA, EEF1A1, EEF2, EGF, EGFR, EIF2AK1, EIF2AK2, EIF2AK4, EIF4E, EIF5B, ELOVL4, ENGASE, ENO1, EPAS1, EPHA1, EPHA2, EPHA3, EPHA4, EPHA5, EPHA6, EPHA7, EPHA8, EPHB1, EPHB2, EPHB3, EPHB4, EPHB6, EPHX1, EPHX2, ERBB2, ERBB3, ERBB4, ERCC2, ERN1, ERN2, ESR1, ESR2, ESRRA, ESRRB, ESRRG, ETFB, ETFDH, F10, F11, F12, F13B, F2, F2R, F3, FAAH, FABP1, FABP2, FAP, FARSB, FASN, FBN2, FBN3, FCGR1A, FCGR2A, FCGR2B, FCGR2C, FCGR3A, FCGR3B, FCGRT, FCN3, FDX1, FECH, FER, FES, FFAR1, FGA, FGF1, FGF23, FGFR1, FGFR2, FGFR3, FGFR4, FGR, FKBP1A, FKBP1B, FKBP3, FKBP4, FKBP5, FLT1, FLT3, FLT4, FMO1, FMO3, FN1, FNTA, FNTB, FPR1, FPR2, FRK, FSHR, FUCA1, FXYD2, FYN, G6PD, GAA, GABBR1, GABBR2, GABRA1, GABRA2, GABRA3, GABRA4, GABRA5, GABRA6, GABRB1, GABRB2, GABRB3, GABRD, GABRE, GABRG1, GABRG2, GABRG3, GABRP, GABRQ, GAD2, GAK, GALR3, GANAB, GANC, GAPDH, GAPDHS, GARS1, GBA1, GBA2, GCA, GCGR, GDA, GGT1, GHR, GHRHR, GHSR, GIP, GLA, GLB1, GLO1, GLP1R, GLP2R, GLRA1, GLRA3, GLTP, GM2A, GNAI2, GNRHR, GP1BA, GP6, GPBAR1, GPD1, GPER1, GPR12, GPR17, GPR18, GPR35, GPR39, GPR55, GPR84, GPT, GPT2, GPX1, GRIA1, GRIA3, GRIK1, GRIN1, GRIN2A, GRIN2B, GRIN2C, GRIN2D, GRIN3A, GRIN3B, GRK1, GRK2, GRK4, GRK5, GRK6, GRK7, GRM6, GSK3A, GSK3B, GSN, GSPT2, GSR, GSTA1, GSTM1, GSTO1, GSTP1, GTPBP4, GUCY1A2, GUCY1B1, H1-0, HADH, HBA1, HBB, HCAR2, HCAR3, HCK, HCN4, HCRTR1, HCRTR2, HDAC1, HDAC10, HDAC11, HDAC2, HDAC3, HDAC4, HDAC5, HDAC6, HDAC7, HDAC8, HDAC9, HGF, HIPK1, HIPK2, HIPK3, HIPK4, HLA-A, HLA-DRB1, HMGB1, HMGCR, HMOX2, HNF4A, HP, HPN, HPR, HPX, HRAS, HRG, HRH1, HRH2, HRH3, HRH4, HRNR, HSD11B1, HSD11B2, HSD17B1, HSD17B10, HSD17B2, HSD3B1, HSD3B2, HSP90AA1, HSP90AB1, HSP90B1, HSPA1A, HSPA1B, HSPA5, HSPA8, HSPD1, HSPE1, HTR1A, HTR1B, HTR1D, HTR1E, HTR1F, HTR2A, HTR2B, HTR2C, HTR3A, HTR3B, HTR3C, HTR3D, HTR3E, HTR4, HTR5A, HTR6, HTR7, HUNK, IARS2, ICAM1, IDE, IDO1, IFNAR1, IFNAR2, IFNG, IGF1R, IGFALS, IGFBP5, IGFBP7, IKBKB, IKBKE, IKZF1, IKZF3, IL12B, IL13, IL17A, IL1A, IL1B, IL1R1, IL1RN, IL23A, IL3, IL4, IL4R, IL5, IL5RA, IL6, IL6R, ILK, IMPA1, IMPA2, IMPDH1, IMPDH2, INS, INSR, INSRR, IRAK1, IRAK3, IRAK4, ITGA2B, ITGA5, ITGAL, ITGAV, ITGB2, ITGB3, ITIH1, ITIH2, ITIH3, ITIH4, ITK, ITPR1, JAK1, JAK2, JAK3, JCHAIN, JUN, JUP, KCNA1, KCNA3, KCNA5, KCNA7, KCND2, KCND3, KCNE1, KCNH1, KCNH2, KCNJ1, KCNJ10, KCNJ11, KCNJ12, KCNJ3, KCNJ5, KCNJ6, KCNJ8, KCNK1, KCNK18, KCNK2, KCNK3, KCNK6, KCNMA1, KCNQ1, KCNQ2, KCNQ3, KCNQ5, KDM1A, KDM4C, KDR, KIT, KLF10, KLK3, KLKB1, KMT2A, KNG1, KRT1, KRT10, KRT12, KRT14, KRT16, KRT2, KRT5, KRT6A, KRT7, KRT9, LAG3, LATS1, LATS2, LCK, LCT, LDHA, LEPR, LHCGR, LIMK1, LIMK2, LNPEP, LOX, LPAR4, LPL, LRP2, LRRK2, LTA4H, LTB4R2, LTF, LTK, LY96, LYN, MAK, MAN2B1, MAOA, MAOB, MAP2K1, MAP2K2, MAP2K3, MAP2K4, MAP2K5, MAP2K6, MAP2K7, MAP3K1, MAP3K10, MAP3K11, MAP3K12, MAP3K13, MAP3K15, MAP3K19, MAP3K2, MAP3K20, MAP3K3, MAP3K4, MAP3K5, MAP3K6, MAP3K7, MAP3K9, MAP4K1, MAP4K2, MAP4K3, MAP4K4, MAP4K5, MAPK1, MAPK10, MAPK11, MAPK12, MAPK13, MAPK14, MAPK15, MAPK3, MAPK4, MAPK6, MAPK7, MAPK8, MAPK8IP1, MAPK9, MAPKAPK2, MAPKAPK3, MAPKAPK5, MARK2, MARK3, MARK4, MAST1, MAT2A, MATK, MB, MC1R, MC2R, MC3R, MC4R, MC5R, MCL1, MCM4, MDH1, MDH2, MDM2, MDN1, MELK, MERTK, MET, MGAM, MGMT, MIF, MINK1, MKNK1, MKNK2, MLNR, MME, MMP1, MMP2, MMP25, MMP9, MNAT1, MPG, MPO, MS4A1, MST1R, MT-ATP6, MT-CO1, MT-CO2, MT-ND1, MT1A, MT2A, MT3, MTF1, MTNR1A, MTNR1B, MTOR, MTR, MTREX, MUC16, MUSK, MYC, MYH10, MYH14, MYLK, MYLK2, MYLK3, MYLK4, MYO3A, MYO3B, NAAA, NAE1, NAPRT, NAT1, NAT10, NAT2, NCOA2, NCS1, NDUFA13, NECTIN4, NEK1, NEK11, NEK2, NEK3, NEK4, NEK5, NEK6, NEK7, NEK9, NEU1, NFKB1, NFKB2, NFKBIA, NIM1K, NISCH, NLK, NLRP3, NME1, NME2, NNT, NOS1, NOS2, NOS3, NOX1, NPBWR1, NPR1, NPR2, NPR3, NPY1R, NPY2R, NQO1, NQO2, NR0B1, NR1H2, NR1H3, NR1H4, NR1I2, NR1I3, NR2E3, NR3C1, NR3C2, NR4A2, NR5A1, NRXN1, NT5E, NTRK1, NTRK2, NTRK3, NUAK1, NUAK2, NUCB1, NUCB2, ODC1, OGA, OGDH, OGG1, OLA1, OPA1, OPRD1, OPRK1, OPRL1, OPRM1, ORAI1, ORM1, ORM2, OXSR1, OXTR, P2RX3, P2RX4, P2RY12, P4HB, PABPC1, PADI4, PAH, PAICS, PAK1, PAK2, PAK3, PAK4, PAK5, PARP1, PARP10, PARP12, PARP14, PARP15, PARP2, PARP3, PARP4, PASK, PCNA, PCSK1, PCSK2, PCSK7, PCSK9, PCYT1A, PDCD1, PDCD4, PDCD6, PDE1A, PDE1B, PDE2A, PDE3A, PDE3B, PDE4A, PDE4B, PDE4C, PDE4D, PDE5A, PDE6C, PDE6D, PDGFRA, PDGFRB, PDIA3, PDK1, PDPK1, PDXK, PEBP1, PEF1, PFKFB1, PFKP, PGD, PGGT1B, PGK1, PGK2, PGLYRP2, PGR, PGRMC1, PHKG1, PHKG2, PI4K2A, PI4K2B, PI4KA, PI4KB, PIK3C2B, PIK3C2G, PIK3CA, PIK3CB, PIK3CD, PIK3CG, PIM1, PIM2, PIM3, PIP4K2A, PIP4K2B, PIP4K2C, PIP5K1A, PIP5K1C, PKMYT1, PKN1, PKN2, PKN3, PLA2G1B, PLA2G2A, PLA2G2D, PLA2G4C, PLAU, PLD1, PLD2, PLG, PLIN1, PLIN5, PLK1, PLK2, PLK3, PLK4, PNP, POLH, POLI, POLK, PON1, PON3, POR, POU2F1, POU2F2, PPARA, PPARD, PPARG, PPIA, PPIB, PPID, PPIF, PPM1B, PPP1CC, PPP3CA, PPP3R2, PRDX1, PRDX5, PREP, PRKAA1, PRKAA2, PRKAB1, PRKACA, PRKACB, PRKACG, PRKAG1, PRKAG2, PRKAR2A, PRKCA, PRKCB, PRKCD, PRKCE, PRKCG, PRKCH, PRKCI, PRKCQ, PRKCZ, PRKD1, PRKD2, PRKD3, PRKDC, PRKG1, PRKG2, PRKX, PRLR, PRNP, PRP4K, PSMC4, PSPH, PTGDR2, PTGER1, PTGER2, PTGES, PTGR2, PTGS1, PTGS2, PTH1R, PTH2R, PTK2, PTK2B, PTK6, PTPN1, PTPN11, PTS, PYGB, PYGL, PYGM, PZP, RAB10, RAB27A, RAB6A, RABL3, RAC1, RAF1, RAMP1, RAMP2, RAMP3, RAN, RARA, RARB, RARG, REN, RET, RGN, RHD, RHOB, RIOK1, RIOK2, RIOK3, RIPK1, RIPK2, RIPK3, RIPK4, ROCK1, ROCK2, RORC, ROS1, RPS6KA1, RPS6KA2, RPS6KA3, RPS6KA4, RPS6KA5, RPS6KA6, RPS6KB1, RXRA, RXRB, RXRG, RYR1, S100A1, S100A12, S100A13, S100A16, S100A2, S100A6, S100A7, S100A8, S100A9, S100B, S1PR1, S1PR2, S1PR3, S1PR4, S1PR5, SARM1, SAT1, SBK1, SBK3, SCLY, SCN10A, SCN11A, SCN1A, SCN2A, SCN3A, SCN4A, SCN5A, SCN7A, SCN8A, SCN9A, SELENOP, SEMG1, SEMG2, SENP8, SEPTIN9, SERPINA1, SERPINA3, SERPINA4, SERPINA6, SERPINB9, SERPINC1, SERPIND1, SETD7, SFRP4, SGK1, SGK3, SGPL1, SHBG, SHMT2, SI, SIGMAR1, SIK1, SIK2, SIK3, SIRT5, SIVA1, SLC10A1, SLC10A2, SLC12A1, SLC12A3, SLC18A2, SLC22A1, SLC22A11, SLC22A12, SLC22A2, SLC22A3, SLC22A6, SLC22A7, SLC22A8, SLC25A5, SLC25A6, SLC27A2, SLC28A1, SLC28A2, SLC28A3, SLC29A1, SLC29A2, SLC29A4, SLC2A2, SLC46A1, SLC47A1, SLC47A2, SLC52A2, SLC5A1, SLC5A10, SLC5A11, SLC5A2, SLC5A4, SLC5A7, SLC5A8, SLC5A9, SLC6A2, SLC6A3, SLC6A4, SLC6A5, SLC7A11, SLC7A5, SLCO1A2, SLCO1B1, SLCO1B3, SLCO2B1, SLCO4C1, SLK, SMC1A, SMC2, SMPD1, SNAP25, SNCA, SNRK, SNRNP200, SOAT1, SOD1, SPARC, SPHK1, SQLE, SRC, SRD5A1, SRI, SRMS, SRPK1, SRPK2, SRPK3, SRPRA, ST14, STAT1, STAT3, STK10, STK11, STK16, STK17A, STK17B, STK24, STK25, STK26, STK3, STK32A, STK32B, STK32C, STK33, STK35, STK36, STK38, STK38L, STK39, STK4, STRADA, STS, SUCLA2, SULT1A1, SULT2A1, SYK, TAAR1, TAC1, TACR1, TACR2, TAOK1, TAOK2, TAOK3, TAS2R38, TBK1, TBXA2R, TBXAS1, TEC, TEK, TESK1, TESK2, TF, TFF1, TFRC, TGFB1, TGFBR1, TGFBR2, THBD, THRA, THRAP3, THRB, TIE1, TLK1, TLK2, TLR4, TLR7, TLR9, TMEM97, TNF, TNFAIP6, TNFSF11, TNFSF13B, TNIK, TNK2, TNKS, TNKS2, TNNI3K, TOP1, TOP2A, TOP2B, TP53, TP53RK, TP73, TPI1, TPMT, TPO, TPT1, TRAIP, TRPA1, TRPC5, TRPM3, TRPM4, TRPM6, TRPM8, TRPV1, TRPV2, TRPV3, TRPV4, TSPO, TSSK1B, TST, TSTD1, TTK, TTR, TUFM, TXK, TXNRD1, TYK2, TYRO3, UBA3, UBE2N, UBE2T, UGCG, UGT1A1, UGT1A10, UGT1A3, UGT1A4, UGT1A6, UGT1A7, UGT1A8, UGT1A9, UGT2B10, UGT2B15, UGT2B17, UGT2B4, UGT2B7, ULK1, ULK2, ULK3, UTRN, VDAC1, VDR, VEGFA, VKORC1, VLDLR, VRK2, VTN, VWF, WDR5, WEE1, WEE2, XDH, YARS1, YES1, ZAP70
